Source: Rummagene, which extracts columns of genes from supplementary tables. Genes are given as human symbols even where the study used another organism, and not in the table's order.

Genes (10): FKBP5 SREBF1 PPP1R3C ZBTB16 UCP3 GLUL PLAGL1 PDK4 DUSP1 CDC14A
Column: BMRI2017-5404682.nxml--Gene_name
Caption: Japan in a Bio-Rad CFX96 Real-Time PCR system. The primers sequences were listed in **Table 1**  Primer information of differentially expressed genes used for real-time PCRSREBF1UCP3DUSP1FKBP5ZBTB16PDK4GLULPLAGL1CDC14APPP1R3Cβ-Actin

Paper: PMC5366756
